Source: Rummagene, which extracts columns of genes from supplementary tables. Genes are given as human symbols even where the study used another organism, and not in the table's order.

Genes (5): ELOVL5, GAS7, LOXL1, SRBD1, TMCO1
Column: ddt293.nxml--Gene_region
Caption: our data at SNPs previously found to be associated with glaucoma (32,37–39) or IOP (3**1**)  Evidence for association in the discovery data at SNPs previously found to be associated with glaucoma or IOPTMCO1SRBD1ELOVL5CAV1, CAV2CDKN2B-AS1LOXL1GAS7

Paper: PMC3904806
